Paper: PMC5746458
Source: Rummagene, which extracts columns of genes from supplementary tables. Genes are given as human symbols even where the study used another organism, and not in the table's order.

Column: v1.xml-Table_1-Cytokinesin_BAL
Genes (8): CCL11 IL10 IL13 IL27 IL3 IL4 IL5 IL6R

Column: v1.xml-Table_2-Unnamed_0
Genes (25): CALCA CCL1 CCL17 CCL2 CCL3 CCL4 CCL5 CXCL11 CXCL12 CXCL13 CXCL2 CXCL9 IFNG IL13 IL17A IL2 IL27 IL3 IL4 IL5 IL6 IL7 TIMP1 TNF TREM1
